Source: Rummagene, which extracts columns of genes from supplementary tables. Genes are given as human symbols even where the study used another organism, and not in the table's order.

Genes (51): KLHL22, GRIK1, CCT8L2, TFR2, OR51E2, NFATC2, GNAL, CUX1, ZFP36L2, GLCCI1, BIRC6, OR13J1, NARS2, CDH20, FTHL17, PGM1, RYR1, PLPP2, ZFP64, KIF25, NRG1, GSK3A, RRP8, RBFOX1, OR6X1, ALPK1, KRT84, DTL, LAMA3, PHETA1, WDR44, MTFR2, FBXW7, KRTAP19-7, FCRL3, NMBR, FAM181A, NRXN3, POU4F3, APC, CORO1A, SLC15A3, FLT4, PPP1R3C, TGM7, SDK1, KRT31, EFR3A, ATF2, COL4A6, UNC79
Column: pone.0053310.s006.xls-Sheet1-Unnamed_1; pone.0053310.s003.xls-Sheet1-Gene
Caption: online tool, Primer3 (http://frodo.wi.mit.ed/primer3/), to target regions flanking point mutations and were listed in **Table S5**  Primers for validation of somatic SNVs. (XLS)  Click here for additional data file

Paper: PMC3534699
